Gene lists read by software from the paper's tables and supplementary files (Rummagene). Names were converted to human gene symbols, whatever the organism studied; row order is not kept.

Genes (1103): A2M, AAK1, ABCA1, ABCA2, ABCD1, ABHD17B, ABHD4, ABHD6, ACAD11, ACADVL, ACP3, ADAMTS10, ADAMTS14, ADAMTS5, ADAMTS8, ADARB1, ADCY6, ADD3, ADGRA2, ADGRA3, ADGRF1, ADGRL1, ADNP, ADORA2A, ADRB1, ADRB2, ADSS1, AFF3, AGFG1, AGMAT, AGRN, AGTRAP, AHNAK, AKAP13, AKAP17A, AKAP7, AKNA, AKTIP, ALDH1A3, ALG2, ALKBH6, ALOX5AP, AMACR, AMPD2, AMZ2, ANAPC16, ANK2, ANKHD1-EIF4EBP3, ANKLE1, ANKMY2, ANKRD11, ANKRD13B, ANKRD18A, ANKRD18B, ANKRD27, ANKRD30BL, ANKRD44, ANKRD52, ANKRD9, ANP32B, ANXA11, ANXA8, AP2M1, APAF1, APBB1IP, APH1B, APOBEC3G, APOBR, AQP3, AR, ARFGAP3, ARGLU1, ARHGAP1, ARHGAP17, ARHGAP23, ARHGAP25, ARHGAP31, ARHGAP44, ARHGEF3, ARHGEF6, ARL6IP6, ARMC2, ARMCX3, ARRB1, ARRDC3, ARTN, ASAP2, ASIC1, ASPHD2, ASPNAT, ATG4A, ATIC, ATL1, ATOSB, ATP10A, ATP10D, ATP1B1, ATP2B2, ATP2B4, ATP5MG, ATP6V1B2, ATP6V1C2, ATP6V1E1, ATXN2, ATXN2L, AXL, B3GALT4, B3GNT2, B3GNT8, BAIAP2, BATF3, BAZ1B, BCL11A, BCL2, BCL9L, BCR, BEGAIN, BET1, BEX1, BIK, BLZF1, BMP8B, BNIP3L, BORCS7, BPGM, BRD3, BTG1, BTN2A2, BTN3A1, CA2, CA5B, CACNB1, CACNB3, CADM1, CALCOCO2, CALU, CAMK1, CAMKK1, CAMKK2, CAP1, CARD10, CARD9, CASP2, CASP3, CASP7, CASP9, CBFA2T3, CBX6, CCDC163, CCDC186, CCDC34, CCDC85C, CCDC86, CCDC90B, CCL24, CCN2, CCNA1, CCND2, CCNDBP1, CCNH, CCNI, CCNK, CCPG1, CCR2, CCRL2, CD1D, CD209, CD226, CD300A, CD38, CD44, CD58, CD68, CD83, CD86, CDC14B, CDC42EP1, CDC42EP3, CDC42EP4, CDC6, CDHR1, CDK14, CDK17, CDKL1, CDKL4, CDS2, CEACAM21, CENPA, CEP41, CEP68, CEP70, CEP85L, CFH, CHI3L1, CHPF, CHRFAM7A, CHRNA6, CHST12, CHST13, CHST2, CHSY1, CIC, CIITA, CISH, CLCF1, CLDND1, CLEC2D, CMIP, CMTM7, CNPY4, COG3, COL27A1, COL8A2, COMMD8, COQ10B, COQ8A, COX20, CPNE3, CPOX, CPVL, CRPPA, CRTC1, CSF1R, CSPG4, CTDNEP1, CTNNA1, CTSL, CXCR3, CXCR4, CYB561, CYP46A1, CYRIA, DBN1, DBNDD1, DCAF4, DDN, DEGS2, DERL2, DGAT2, DHRS3, DHX33, DIAPH1, DIRAS1, DKK2, DLD, DLGAP5, DLX3, DLX5, DNAJB2, DNAJB4, DNAJC3, DOCK4, DOCK6, DOK3, DPYSL3, DSC2, DTNBP1, DTX4, DUSP19, DUSP22, DUSP7, DUSP8, E2F5, EDEM2, EEF2K, EEF2KMT, EEFSEC, EEIG1, EEPD1, EFNA5, EIF2AK3, EIF5B, ELK4, ELL2, ELOVL3, EMC3, EMILIN1, ENG, ENO3, ENTPD7, ENTREP3, EPB41L4B, EPHA1, EPHB3, EPHB4, ERBB4, ERLIN1, ERMAP, ERN1, ERO1B, ERP27, ERRFI1, ETFDH, ETS1, ETV4, EXO1, F3, FADS3, FAM110B, FAM114A1, FAM156A, FAM216A, FAM234B, FAM43A, FAM53B, FANK1, FAT1, FBRSL1, FBXL13, FBXL3, FBXL4, FCER2, FCGBP, FCGR2B, FCHO1, FDX1, FGD6, FGL2, FGR, FHL1, FICD, FIG4, FJX1, FKBP11, FKBP14, FKBP2, FLNC, FLRT1, FMNL1, FNBP1L, FOS, FOSL2, FOXF2, FOXO1, FOXO4, FOXP4, FOXRED2, FRK, FRMD3, FRMD4A, FSIP2, FUCA1, FUNDC1, FURIN, FUT4, FYN, FYTTD1, FZD1, FZD7, GABARAPL1, GABBR1, GABRA4, GALM, GALNT18, GALNT4, GAS7, GATA2, GATAD2B, GBE1, GBP2, GBP5, GCNT1, GEMIN5, GFM2, GFPT1, GGT5, GK, GLI2, GLT8D1, GMFG, GMPPA, GMPPB, GNA15, GNG2, GNRH1, GOLGA5, GOLGA8H, GOLGA8O, GOLIM4, GOLPH3L, GOLT1B, GORASP2, GPA33, GPAT3, GPR146, GPR183, GPR65, GRAMD4, GRK3, GSAP, GSE1, GSN, GSTO1, GUCY1A2, H6PD, HAS3, HAVCR2, HBP1, HCFC1, HCK, HDAC6, HDAC9, HEATR5A, HEBP1, HERPUD1, HES1, HFE, HGF, HIP1, HIP1R, HIPK2, HIVEP2, HIVEP3, HK2, HLA-DOB, HMGA2, HNRNPD, HNRNPLL, HNRNPUL2, HOMER2, HOMER3, HOXA10, HOXC4, HPDL, HPSE, HRH2, HS6ST1, HSD11B1, HSD17B4, HSH2D, HSPA13, HTR7, HTRA1, HTRA3, HUNK, HYOU1, IAH1, IBTK, ICAM2, ICAM5, ICOSLG, IDH1, IDNK, IFIT1, IFRD1, IFT56, IGF2BP1, IGF2BP2, IGFLR1, IGSF10, IKBIP, IKZF3, IKZF4, IL10RA, IL12RB1, IL15RA, IL18R1, IL21R, IL2RB, IL4I1, IL4R, IL6R, IL7R, ILK, IMPA2, INF2, INPP4A, INPP5D, IPO13, IQSEC1, IQSEC3, IRF2, IRF4, IRF5, IRS2, ISY1-RAB43, ITCH, ITFG1, ITGAE, ITGAV, ITPR3, ITPRIPL1, JADE2, JAG1, JCAD, JPH2, JUNB, JUND, JUP, KAZALD1, KAZN, KCNA3, KCNAB2, KCNE1, KCNF1, KCNG1, KCNJ14, KCNN2, KCTD13, KCTD7, KDM6B, KIAA0513, KIF13B, KIF17, KIF21B, KIF26B, KIT, KITLG, KLF10, KLF16, KLF2, KLHL5, KMT2D, KSR1, KTN1, LAIR1, LAIR2, LAMB3, LARP1, LARP4, LBH, LCAT, LCP2, LDHD, LGALS3, LHFPL2, LIMS1, LLGL2, LMAN1, LMBR1L, LMBRD1, LPAR1, LPAR6, LPCAT1, LPO, LPXN, LRP5, LRRK1, LYSMD1, LYSMD3, LYZ, LZTS1, MAN1C1, MANF, MANSC1, MAP2K5, MAP7, MARCKS, MAST1, MAT2A, MBTPS2, MCEE, MDC1, MEF2C, MEF2D, MEGF9, MFSD2A, MGLL, MGST2, MICAL2, MIEF2, MIPOL1, MIS12, MLKL, MLXIP, MNT, MOCS2, MOSPD1, MPC2, MPEG1, MPP1, MPV17L, MRTFA, MRTFB, MSC, MSMO1, MSRB3, MT-ND5, MTERF4, MTSS2, MTUS1, MYADM, MYBL1, MYBPH, MYC, MYCL, MYO18A, MYO1B, MYO1E, MYO7A, MYOF, MYORG, MYPOP, N4BP2L1, NACC2, NATD1, NBEAL2, NCOA6, NCOR2, NDFIP2, NEUROG3, NFATC2, NFIC, NFIX, NHSL1, NHSL2, NINJ2, NIPSNAP1, NIT1, NKD2, NOD2, NOL4L, NOTCH1, NPDC1, NPIPA5, NPIPB3, NPIPB4, NPIPB5, NPIPB9, NPTXR, NQO1, NQO2, NR1D1, NR1D2, NR2C1, NR4A1, NRBF2, NRP1, NRROS, NT5DC3, NTRK1, NTSR1, NXPE3, OARD1, OAS1, OAS2, ODF2L, ONECUT2, OR4F17, OSGIN1, OSM, OSR2, OSTC, OSTF1, P2RX7, P2RY11, P2RY2, P2RY8, PABPC1, PACS1, PACSIN3, PAK3, PAPSS2, PATL1, PCBP2, PCDH9, PCED1B, PCLO, PCMTD1, PCTP, PDCD4, PDE3A, PDE4A, PDE4D, PDE7A, PDE8A, PDIA4, PDIA6, PDLIM5, PDP1, PDP2, PDZD7, PECR, PELI3, PER1, PFKM, PGM3, PHACTR2, PHACTR3, PHLDA1, PHLDB1, PIK3AP1, PIK3C2A, PIK3CB, PIK3R6, PIM2, PIP4P2, PITPNB, PKD1, PKD2, PKNOX2, PLAGL2, PLAU, PLBD2, PLD2, PLEK, PLPP5, PLPPR2, PLTP, PLXNA1, PLXNB1, PNRC2, PODXL, POLD4, POLR1B, POLR1G, POLR2A, POLR2J2, POLR3GL, POLR3H, POM121C, PON2, POU2F2, PPAN-P2RY11, PPARGC1B, PPDPF, PPFIA4, PPM1E, PPM1K, PPP1R12B, PPP1R14C, PPP2R2A, PPRC1, PRAM1, PRDM1, PRDM15, PRG2, PRKAB2, PRKACA, PRKCE, PRKD2, PRL, PROSER3, PROX1, PRPF19, PRR14, PRR5L, PRRC2A, PRRT3, PRRT4, PRSS12, PSD3, PSMC2, PSTPIP2, PTAFR, PTGES3L, PTGIR, PTGS1, PTK2B, PTPN14, PTPN22, PTPN3, PTPN9, PTPRC, PTPRE, PTX3, PUM2, PUS1, R3HCC1, R3HDM1, R3HDM2, RAB11FIP3, RAB27A, RAB31, RAB33A, RAB3D, RAB4A, RAB8B, RAET1E, RAPGEF2, RARA, RARG, RASA1, RASA4B, RASD1, RASGRP2, RASL11B, RASSF4, RAVER1, RCAN1, RCAN3, RCHY1, RCOR2, RECK, REPIN1, REXO1, RFFL, RFX7, RFX8, RHBDF2, RHOBTB1, RHOC, RHOF, RHOQ, RIC1, RIN1, RIN3, RIPK1, RIPOR1, RIT1, RNF141, RNF144A, RNF145, RNF170, RNF187, RNF24, RNF44, RNF5, RNFT2, ROBO3, ROS1, RPS27L, RPS6KA2, RPS6KA5, RRAGD, RRS1, RSPH3, RTN4, RTN4R, RUBCN, RUNX3, RWDD2A, RXRA, S100A11, S1PR3, S1PR5, SAMD10, SAMD11, SAMD8, SAMSN1, SAR1A, SAT1, SCAF4, SCAMP4, SCHIP1, SCPEP1, SDC4, SDF2L1, SEC23A, SEL1L3, SELENON, SELENOS, SELENOW, SELPLG, SEMA3G, SEMA4A, SEMA6A, SEMA7A, SEMG1, SEMG2, SEPSECS, SERINC5, SERPINB1, SERPINB9, SERPINI1, SERTAD2, SESN3, SESTD1, SETD1A, SF3A2, SFXN3, SH2D3C, SH2D4A, SH3BP5, SH3PXD2A, SHISA2, SHISA7, SHISAL1, SIMC1, SIPA1L1, SIRPB2, SIX4, SKI, SLA, SLC10A7, SLC12A3, SLC12A4, SLC16A10, SLC16A9, SLC17A5, SLC19A1, SLC1A3, SLC22A23, SLC25A19, SLC26A6, SLC27A3, SLC29A1, SLC29A2, SLC2A1, SLC2A14, SLC33A1, SLC35B1, SLC35B4, SLC35E3, SLC36A1, SLC39A1, SLC39A7, SLC41A2, SLC44A1, SLC50A1, SLC7A1, SLC7A11, SLC7A5, SLC8A1, SLC9C2, SLCO3A1, SLCO4A1, SLFN11, SLITRK5, SLX1A, SLX1B, SMG7, SMIM12, SMIM24, SMIM3, SMOX, SMPD3, SMPDL3A, SNAP29, SNRNP35, SNRPD1, SNURF, SOBP, SOCS1, SOCS6, SOX12, SOX18, SP2, SPAG5, SPEN, SPI1, SPNS2, SPON2, SPTBN2, SPTSSA, SQLE, SRM, SRP19, SSR2, ST18, ST3GAL4, STARD4, STAT3, STAT4, STAT5A, STC2, STK39, STON1, STX11, STX5, SUCNR1, SULT1B1, SVBP, SYNPO2, SYT2, TAB1, TAF15, TANC2, TATDN2, TBC1D10A, TBC1D13, TBXA2R, TCF23, TCP11L1, TEF, TENT5A, TERF2, TERT, TET3, TFAP2A, TGFA, TGFB2, TGFBI, TGM5, THRA, THSD7A, TIAM1, TICAM1, TIFAB, TLE1, TLE3, TLE4, TLN2, TMC6, TMED7, TMEM107, TMEM120B, TMEM121B, TMEM135, TMEM156, TMEM201, TMEM263, TMEM266, TMEM39A, TMEM53, TMEM71, TMEM86B, TMEM9, TMSB4X, TMT1A, TNFRSF10A, TNFRSF11A, TNFRSF13C, TNFRSF19, TNFSF10, TNFSF14, TNIP1, TNPO2, TNRC18, TNS1, TOP1, TP53I11, TPCN1, TPM3, TPP1, TPST1, TRANK1, TREM2, TREML1, TRERF1, TRIB1, TRIM14, TRIM36, TRIM69, TRIM9, TRMT1L, TRPM2, TRPM4, TRPS1, TSPOAP1, TTL, TTLL1, TTYH2, TUBA8, TXNDC11, TYMP, UBE2F, UBE2Q2, UBE2T, UBL3, ULBP2, ULK1, UNC119, UNC5B, UNCX, UPB1, UPK3BL1, USP14, USP18, USP31, USP36, UTRN, VAPA, VAV3, VCAN, VDR, VIT, WAPL, WDR4, WIZ, WNT10B, WNT7B, WT1, WWC1, XAF1, XPO5, XYLT1, YIPF5, YPEL2, YPEL5, ZBED3, ZBTB22, ZBTB38, ZBTB44, ZBTB7A, ZC3H3, ZDHHC13, ZDHHC14, ZDHHC18, ZDHHC2, ZDHHC23, ZER1, ZFHX3, ZFP69B, ZNF20, ZNF219, ZNF230, ZNF276, ZNF296, ZNF385A, ZNF395, ZNF449, ZNF507, ZNF512B, ZNF555, ZNF556, ZNF618, ZNF672, ZNF804A, ZNF821, ZNF865, ZSCAN31, ZYX
Column: 41598_2020_59469_MOESM2_ESM.xlsx-NR4A1_Targetome-Genes
Caption: Supplementary information 2

Paper: PMC7029036 (part 2 of 2)
